Paper: PMC7655944 (part 3 of 3)
Gene lists read by software from the paper's tables and supplementary files (Rummagene). Names were converted to human gene symbols, whatever the organism studied; row order is not kept.

Column: 41467_2020_19414_MOESM8_ESM.xlsx-gene_list-canonical_glycolysis
Caption: blocked with 5% normal donkey serum and incubated with appropriate primary antibodies (Supplementary Data **6**)  Supplementary Data 6
Genes (27): ADPGK, ALDOA, ALDOB, ALDOC, BPGM, ENO1, ENO2, ENO3, FOXK1, FOXK2, GAPDH, GAPDHS, GCK, GPI, HK1, HK2, HK3, PFKL, PFKM, PFKP, PGAM1, PGAM2, PGK1, PGM2L1, PKLR, PKM, TPI1

Column: 41467_2020_19414_MOESM8_ESM.xlsx-gene_list-oxidative_phosphorylation
Caption: blocked with 5% normal donkey serum and incubated with appropriate primary antibodies (Supplementary Data **6**)  Supplementary Data 6
Genes (128): ABCD1, ACTN3, AFG1L, AK4, ATP5F1A, ATP5F1B, ATP5F1C, ATP5F1D, ATP5F1E, ATP5MC1, ATP5MC2, ATP5MC3, ATP5ME, ATP5MF, ATP5MG, ATP5PB, ATP5PD, ATP5PF, ATP5PO, ATP7A, ATPSCKMT, BID, CCNB1, CDK1, CHCHD10, COA6, COQ9, COX10, COX15, COX4I1, COX4I2, COX5A, COX5B, COX6A1, COX6A2, COX6B1, COX6C, COX7A1, COX7A2, COX7A2L, COX7B, COX7C, COX8A, COXFA4, CYC1, CYCS, DLD, DMAC2L, DNAJC15, DNAJC30, FXN, ISCU, MECP2, MLXIPL, MSH2, MT-CO1, MYOG, NDUFA1, NDUFA10, NDUFA11, NDUFA12, NDUFA13, NDUFA2, NDUFA3, NDUFA5, NDUFA6, NDUFA7, NDUFA8, NDUFA9, NDUFAB1, NDUFAF1, NDUFB1, NDUFB10, NDUFB11, NDUFB2, NDUFB3, NDUFB4, NDUFB5, NDUFB6, NDUFB7, NDUFB8, NDUFB9, NDUFC1, NDUFC2, NDUFC2-KCTD14, NDUFS1, NDUFS2, NDUFS3, NDUFS4, NDUFS5, NDUFS6, NDUFS7, NDUFS8, NDUFV1, NDUFV2, NDUFV3, NIPSNAP2, NUPR1, PARK7, PDE12, PGK1, PGK2, PINK1, PPIF, RHOA, SDHA, SDHAF2, SDHC, SDHD, SHMT2, SLC25A23, SLC25A33, SNCA, STOML2, SURF1, TEFM, UQCC2, UQCC3, UQCR10, UQCR11, UQCRB, UQCRC1, UQCRC2, UQCRFS1, UQCRH, UQCRHL, UQCRQ, VCP

Column: 41467_2020_19414_MOESM8_ESM.xlsx-gene_list-triglyceride_metabolism
Caption: blocked with 5% normal donkey serum and incubated with appropriate primary antibodies (Supplementary Data **6**)  Supplementary Data 6
Genes (101): AADAC, ABHD5, ACSL1, ACSL4, AGMO, APOA1, APOA2, APOA4, APOA5, APOB, APOBEC1, APOBR, APOC1, APOC2, APOC3, APOE, APOH, ATG14, C3, CAT, CAV1, CAV3, CETP, CNEP1R1, CPS1, CPT1A, CTDNEP1, CYP2E1, DDHD2, DGAT1, DGAT2, FABP1, FABP12, FABP2, FABP3, FABP4, FABP5, FABP6, FABP7, FABP9, FBXW7, FGF21, FITM2, G6PC1, GK, GK2, GK3, GK5, GNB3, GPAM, GPAT2, GPAT3, GPAT4, GPLD1, GPX1, INSIG1, INSIG2, LDLR, LIPC, LIPE, LIPF, LIPG, LMF1, LPIN1, LPIN2, LPIN3, LPL, MGLL, MOGAT1, MOGAT2, MOGAT3, NKX2-3, NR1H2, NR1H3, PANK2, PCK1, PCK2, PCSK9, PIK3CG, PLAAT3, PLIN5, PNLIPRP2, PNPLA1, PNPLA2, PNPLA3, PNPLA4, PNPLA5, PTPN11, RGN, SCARB1, SEL1L, SERPINA12, SIK1, SIRT1, SLC22A4, SLC27A1, SLC27A5, SORL1, SREBF1, TBL1XR1, THRSP

Column: 41467_2020_19414_MOESM8_ESM.xlsx-gene_list-neXi_gene
Caption: blocked with 5% normal donkey serum and incubated with appropriate primary antibodies (Supplementary Data **6**)  Supplementary Data 6
Genes (190): ACSL4, AKAP14, ALAS2, AMOT, APEX2, APLN, APOOL, AR, ARAF, ARMCX3, ARR3, ASB12, ATP2B3, ATP6AP1, ATRX, BEX2, BEX3, BEX4, BGN, C1GALT1C1, CACNA1F, CASK, CCDC120, CCDC22, CENPI, CFP, CHIC1, CHST7, CLCN5, CSTF2, CXCR3, DKC1, DLG3, DNASE1L1, DRP2, DUSP9, DYNLT3, EBP, EDA, ELK1, EMD, F8, FAM3A, FAM50A, FANCB, FLNA, FOXP3, FTSJ1, FUNDC2, G6PD, GABRE, GK, GLUD1, GPKOW, GPR173, GPR34, GPRASP2, GSPT2, HCCS, HDAC6, HMGB3, HNRNPH2, HTATSF1, IDH3G, IDS, IGBP1, IL13RA1, INTS6L, ITGB1BP2, JADE3, KCNE5, KLF8, KLHL15, LAGE3, LAMP2, LONRF3, LRCH2, MAGED2, MAMLD1, MECP2, MED12, MID2, MORC4, MOSPD2, MPP1, MTCP1, MTM1, MTMR1, MTMR8, NAP1L2, NDUFB11, NEXMIF, NKRF, NLGN3, NONO, NSDHL, NUDT10, NUDT11, OCRL, OGT, OPHN1, OTC, PBDC1, PCSK1N, PCYT1B, PDHA1, PDK3, PFKFB1, PGK1, PHF8, PHKA1, PIGA, PIM2, PLXNA3, PNMA6A, POLA1, PORCN, PPP1R3F, PQBP1, PRAF2, PRDX4, PRPS2, PRRG1, RAB39B, RAI2, RBM10, RBM3, RBMX, RBMX2, RLIM, RP2, RPGR, RPL10, RPS6KA3, RPS6KA6, RTL5, RTL8C, SATL1, SCML1, SCML2, SLC10A3, SLC25A14, SLC25A5, SLC35A2, SLC9A6, SMARCA1, SMS, SNX12, SPIN2A, SPIN3, SPRY3, SRPK3, SRPX, SSR4, STAG2, STK26, SUV39H1, SYN1, SYTL5, TAF1, TAF9B, TBC1D25, TCEAL1, TCEAL2, TFE3, THOC2, TIMM17B, TMEM47, TMLHE, TREX2, TRO, TSPYL2, UBE2A, UBL4A, UXT, WDR13, WDR45, XIAP, YY2, ZBTB33, ZDHHC9, ZMYM3, ZNF157, ZNF182, ZNF275, ZNF41, ZNF75D, ZNF81, ZXDA, ZXDB
